Paper: PMC12002656
Gene lists read by software from the paper's tables and supplementary files (Rummagene). Names were converted to human gene symbols, whatever the organism studied; row order is not kept.

Column: mmc2.docx-0-ADAMTS13
Genes (15): F10 F11 F12 F13A1 F13B F2 F5 F7 F8 F9 FGA FGB FGG GGCX HRG

Column: mmc2.docx-0-KLKB1
Genes (14): KNG1 LMAN1 MCFD2 PIGA PLG PROC PROS1 SERPINC1 SERPIND1 SERPINE1 SERPINF2 THBD VKORC1 VWF
